Gene lists read by software from the paper's tables and supplementary files (Rummagene). Names were converted to human gene symbols, whatever the organism studied; row order is not kept.

Genes (5): MMP9 MMP3 MMP2 MMP12 MMP10
Column: 41598_2020_Article_75233.nxml--MMP
Caption: the TBI patients (48%) included in this study were assessed with unfavourable outcome at 1**2**  Summary of Receiver Operating Characteristic (ROC) analysis, favourable vs unfavourable outcome following TBI, of MMPs and brain injury biomarkers in CSFMMP-1MMP-2MMP-3MMP-9MMP-10MMP-12

Paper: PMC7582923
